Paper: PMC13696522
Gene lists read by software from the paper's tables and supplementary files (Rummagene). Names were converted to human gene symbols, whatever the organism studied; row order is not kept.

Column: v1.xml-Table_2-Protein
Genes (6): CXCL8, MIF, IFT25, PXDN, LAT2, LAIR1
